Paper: PMC8387478 (part 1 of 2)
Source: Rummagene, which extracts columns of genes from supplementary tables. Genes are given as human symbols even where the study used another organism, and not in the table's order.

Column: 41467_2021_25357_MOESM16_ESM.xlsx-fig6c_2om_frequency_of_sarscov2-gene; 41467_2021_25357_MOESM16_ESM.xlsx-SFig14fg_infection-gene
Genes (2317): PAM SYNE2 IFI35 SLAIN2 UBAC2 L3MBTL2 ZNF292 LRP11 PANX1 CCNY NSUN2 SIPA1L2 PRRC2B ASIC1 TBC1D2B MAP3K5 ITGAV SEZ6L CPNE1 HMBS GGNBP2 FOS CAT SARAF OAT SPEF2 ANKRD52 ABCA2 MKNK2 RNF111 CACNA1S PUM2 PDE2A LGI2 USP7 ZSWIM8 LPIN1 HECTD4 KDM4C TNFRSF21 ZMAT1 TBC1D9B XRCC1 DHX32 THEM4 TIMM23 PDCD7 MYO9B ZNF512 LRRC28 DIXDC1 APRT PREX2 ALCAM NLN CD9 RAB1B DCAF12 ABCD4 ZFC3H1 CHD3 MAPRE1 ZNF484 TTC38 ANO3 ADGRF5 MRPS35 HERC1 LZTS2 SASH1 NCAPD3 MGAT5 SHMT1 PHKA2 HNRNPLL EML4 RIGI DLGAP2 PPP1CA EFR3A MT-CO3 CREG1 SETD1B RALGAPA1 MTPAP TRIM28 OPA1 ATP6V1A BBX MRPS11 NAPRT ACTR3B GIN1 PDIA3 CHPF HAT1 BAG4 CNST DYM PTPN23 ATP6V0A1 EP300 ABCA7 FRS2 BAZ2A SLC44A1 INAVA WWC3 ERN2 UBE2G1 LPCAT4 ANKRD12 ZNF618 ITGB1BP1 CAVIN1 RFWD3 PLOD3 CPE HIRA ACO2 PAN2 RUFY3 EIF4EBP2 HACE1 LRFN4 TRRAP DARS2 USP40 CAPRIN2 CACNA1G MASTL OGA GNL2 RPS3 ARHGEF2 ABCA13 FSBP SUCLG2 TNS3 FMR1 KIF14 NBEAL2 CDC73 IL6ST PFKM RAD23B NDUFA12 OSBP INPP5D VPS72 THOC2 TCHP MUL1 XPNPEP3 CFDP1 TUFM ITPKA PTK2B KDM6A GCN1 COPRS PCDH7 FMN2 MARVELD2 INTS1 HADH PCCA STOML1 SLC38A2 RERE SPATA20 ITGA10 ERBB3 COL1A2 DSP CC2D1A LDLR BEND7 RNF19A SKIC2 KAT5 TRIP10 EHD4 TSPAN12 AKAP6 LAMC2 NKRF TCF3 MAN2B2 RASAL2 TACC2 PICALM CBX4 LPCAT2 SLC19A3 PHF23 YLPM1 CCAR1 PDZD4 CDK4 PXDN BMPR2 IFNGR1 TATDN3 TTLL4 ARHGEF12 MED14 FBLN2 MICAL3 SYNE1 MIB1 SLC15A3 MAP4K4 RAP2C ADIPOR2 COX18 SPDL1 CDC42BPB CHD9 VPS28 ATP10B ASPA LZIC DCAF15 GMPS ILRUN SCN1A TADA1 CHAF1A KDM5C KLF2 OLFM1 ARIH2 INTS8 APLP1 USP48 MTHFD1 ABCF1 PSMG1 SLF1 BICC1 FLCN SEPTIN2 BCAR1 SNX17 POPDC1 FUS DPP4 COL6A3 CNOT9 USP25 DYNC1I2 NUP93 PHLPP2 TMEM184C APOE RIPOR1 ATP13A2 FLOT2 PTPRD MIA3 TGM2 AAR2 TPR OAF SYNCRIP PPP1R10 INTS7 WDR20 SPAST IQSEC3 POLR1B RGL1 TBC1D23 DST ZNF462 PDE5A CADM4 MEF2A PDE7B UPF1 PCNX1 SAP30BP TSC2 FOXD2 ZNF503 SLC7A5 NFIC ZNF831 MYH7B HCN3 PARP8 FREM2 USP14 USP15 MTSS2 BICRAL CUTC OCRL RPUSD2 RBM47 MANEA NCKAP5 SYNJ2 DNAJB5 TXNDC11 MARCKS RFX7 JPH1 TBX3 IQSEC1 GP2 IKZF5 R3HCC1L CERS6 ABCC2 SEMA6C DENND3 IWS1 IQCH INO80E SMPD3 WWTR1 FRY ERLIN1 ELK4 SH3KBP1 GCFC2 DGKD NUP210 NETO1 ICE1 NPHP1 ABT1 EGF TNKS SLTM ANKRD28 VAV3 POMGNT2 CD44 B4GALT3 CPOX ASB7 ZBTB7A PLRG1 PTCD2 ZNF395 CPSF6 SMURF2 TM9SF4 ERCC6L AK8 TCF20 SLC2A2 DNAH2 SPEG RASD2 ISOC1 TRIM44 SBF1 IFT80 SVOP ZBTB48 CLEC16A CALR OXSR1 PIP5K1C ZNF408 PAQR5 UBL4A CENPC MCM2 BIRC6 NBEAL1 RNF216 ZFP36L1 PPL ARRDC1 LMTK2 STAT5B ABCC5 RHPN2 LMNA VTA1 KPNA6 NR2F2 TOP1MT COP1 TRAPPC10 TRIP12 BTF3L4 KLF4 STX4 STX12 LRP5 TMEM98 ADCY6 EXOC5 DNAJC21 PDIA6 CCT2 SPTAN1 APC2 PPP2R1B CAMLG MYO15A ERBB2 FOXJ3 HERPUD1 E2F7 RSBN1L SCARF2 MAPKAPK2 MYH10 MTF2 VCP PPP5C GAREM2 VASH1 SORT1 LRIG1 GLS2 UBE4A TTC28 SQLE CTTNBP2NL SRSF11 ABCB7 CARNMT1 MTMR6 OS9 GUCY2D BLM FARSA IBTK SLC6A15 MAP4K3 CPD MTRR PLA2G4A MIDN MMS22L PPP2R2D PPARGC1A GM2A TLK2 ATG2A CRIM1 CEP295 KRI1 PLAUR MCM7 PELP1 CSTF2 TBC1D2 EIF5A2 TRAPPC4 AQR NDEL1 VCAN UGGT1 NT5C3A PPP1CC CCNL1 PAF1 WDFY4 SQSTM1 MAPK6 WDR47 ZCCHC8 ARL15 MYO10 RCOR3 CLRN3 PLEKHG4 COL5A1 EIF3F WDR75 POC1A NDRG4 ELF4 FAR1 AFF4 CORO1C VPS54 ZCCHC2 KMT2C UCKL1 CTNNBL1 LARP1B HSPA8 PLEKHH2 LTBP3 EFL1 TGFBRAP1 COLEC12 FAF1 LMAN2L PHF12 NUAK1 HNRNPUL1 DNAJA3 IKBKG TMEM115 CIT SHC1 SNRPA NLRC5 NBL1 FASTKD4 NFATC1 MT-ND6 SLMAP UGP2 EVA1A BCAM FBXW7 PLK2 PIGO N4BP1 EDEM3 AARS2 TRIO LOXHD1 PGM1 CDK17 NR1D2 TPBG CDCP1 QSER1 CHD8 CAPN15 NLRP5 DIP2C TECPR2 FBXO45 DPY19L4 SPTBN2 ZBED4 NOTCH1 FAF2 CCDC102A VEZF1 EXD2 ELOVL5 TRAPPC8 PAX9 NAA15 ADGRV1 SUCO MACF1 LUZP1 ARHGAP12 CIAPIN1 NCOA2 ABCC9 SCRIB STIM1 RBBP8 HMMR CA12 DCLK3 EIF3L GULP1 SSH2 QRICH2 CLPTM1L DNAH11 HSPA12A SEC11C PUM1 TNC DDX1 MDM2 SMC3 NCAN NPHP4 GABRG2 PHKB TMEM128 PPDPF SAMD4A ZFAT CTSW PTPRU CHERP A2M PRKCB PARP4 WSB2 CACNA1I STAB1 OTUD7B CENPV ESRRG PTGFRN DLEC1 FBLIM1 HIPK3 MYO1D PLEK2 CHD7 MTCL2 CACNA1C SGO2 NONO PGBD1 MAP4K5 ADAMTS1 CDHR1 ANAPC2 ATP5PF STAMBP PPARG CSRNP2 ZMYM3 H1-10 TASOR2 UACA SPATA31D1 JAK1 ELF2 ANK3 XIRP1 AKIRIN2 BRD2 AMMECR1L CCDC177 PLXNA1 PI4KA KIAA2013 QDPR NHSL1 PLPPR4 PER2 COL5A2 PHAF1 WDFY3 EPN2 NDE1 SLC9A6 ZFHX4 SPTA1 MTMR1 CDKL2 MGME1 ERCC6 PLXNA2 STK38 HS1BP3 THBS1 HSPA5 MRPL37 KCTD20 MED1 COL8A1 DYNC1H1 CISD3 KIF26B PDE4DIP TRIM37 SMARCA2 MYO7A ZNF576 CYRIB RBAK SLC30A1 STMN3 ARFGAP3 SNRPD1 ALDH3A2 SYNPO FERRY3 TOP6BL ASXL1 MKI67 CLDN1 SCRN1 LETM1 CCDC127 FKBP5 TNFRSF10B WBP11 KAT6A DENND4A ZDHHC6 MAN1C1 MTMR12 TRPM2 AVL9 SKIL XPC FLNC SDE2 EED TNFRSF11A FAM184A ARHGEF9 HIPK2 CEP164 DNMT1 PCDHGA1 BMPR1A AGPAT5 YTHDC1 ZFP36L2 SRP68 SMARCA5 FBL PGAM5 CHCHD6 ZNF318 FCHSD1 COL12A1 COPA MYOM3 ENO1 SIX1 THAP1 NUP155 TMEM123 FDX1 DNM2 SIDT2 DCTN1 CTSA SLC44A2 WASHC1 MINDY3 KIF1B PPP2R3C DNA2 KDM7A SGPL1 LENG8 DALRD3 SCD PGRMC2 PIP4K2A WDR44 MCMBP TGFB3 KLHL21 LARP7 TDRKH APAF1 PIBF1 DNAJC6 UBE2D4 VCL NCOA7 MYH14 RGMB EFR3B TGFBR3 EPB41 ARAP3 ZNF335 YTHDF2 NFKB1 CAMTA2 KIFBP CIC KIFAP3 RCC2 ITPKB RNF13 VAPA STAT3 WDHD1 PEX5 PPP1R13B PHLDB1 FSTL1 PAWR PLCB4 DDOST FILIP1 RPTOR ARSB SGSM1 ATP9B SYNGAP1 CD244 ZNF597 FBF1 EIF4G1 VDAC2 TTYH3 MT-CO2 LARP1 GON4L AAGAB OBI1 ADAMTS12 ZFAND3 TNFRSF10A ANGEL1 RP2 ANKRD27 RBM15 USP9X NMD3 ABCC6 HINT1 TMEM170A GPAM MAPK4 UBLCP1 SNX4 OSTF1 TBP DDX31 SCN8A SATB1 RFNG ZC3H13 SYT3 MROH1 FAT1 MYPN SEC16A ADGRA3 MAP3K7 AHI1 UBE2R2 CPXM2 MED13L MED13 ZNF638 RGS8 RAB6A SRSF4 EPHA10 THOC1 MEMO1 CYFIP2 RSRC1 CERK TMEM50A LMO7 CEP135 MT-ND5 TIAM2 HSPH1 BCORL1 TRMT44 KPNA4 ALKBH3 NLK ALAS1 CEP57 ADNP ARID4B SPAG9 CHMP5 PELI1 RYR1 COL6A2 SND1 RUSF1 TPP2 MYOF AASDHPPT KANK2 ESR2 ILF3 FITM2 VPS13A ANK2 EFCAB6 COIL CEP85L HACD2 ANXA5 DYSF ABCB10 ARFIP1 TBL1X UFSP2 WTAP USP34 SPINT2 SLIRP CCN2 MGST3 EFTUD2 EPHA8 CPSF7 EGR4 KBTBD8 ZC3HAV1 POLE TPCN1 UBXN6 DARS1 TRIM11 PQBP1 CAMK2B GLRX3 DNAJC13 NXF1 SSR2 TMED10 DNAH10 ITCH WASF2 DHX37 PDK4 SMG5 RAF1 CTDSPL SPPL2A MAML3 BRSK1 NOTCH2 DPH3 GRIK2 PPP4R3B CCNJ TPI1 PRAG1 SKP2 TOM1L2 ARHGEF3 HS6ST1 PIK3R4 TRIM24 DHODH CTTN TGIF2 AJUBA ALPK2 ARHGAP32 ATP2B1 ODAD1 ARMCX4 GALNT2 HEATR5A NACC2 NUP58 KDM1A DBNL LARS1 PPP1R18 HYAL1 OTUD4 POLR2G ZMIZ2 TDG SYT7 KIF5B SMARCA1 UQCRFS1 ELAPOR2 MARF1 NNMT ZNF655 GCLC ATP5F1B GALNT1 ZUP1 IARS1 DNAJC16 THADA HTRA2 TRAPPC11 CEP250 EIF1B FEM1C C9orf78 GART ZNF770 GLT8D2 PCK2 JARID2 CGNL1 PLA2G15 PIK3CB STAG3 AKT1 COX4I1 NHS SUPT20H HDX MYO5C F2RL1 CCDC91 EXTL3 ANGPT2 DNAAF9 ZNF710 RDX VMA22 RYR2 UBR1 COG3 POLRMT HYOU1 FBN1 ADGRG4 CARD10 FHOD1 PSMC6 SLC30A9 MYO9A FCSK DMXL2 NEMF ETV3 DNAJC11 SORBS1 GAPVD1 EPB41L1 FHDC1 TRAK2 ADAMTS9 PAFAH1B1 TGFB1 MYH13 POFUT3 DHX58 YEATS2 ARPC1B ACTR2 ZMAT2 PLCD3 MAP2K1 TEAD3 ZBTB11 SPECC1 TEX261 NMT2 DUSP8 USP8 POLR2M RHOT1 TM9SF3 CHRNA7 ASPHD2 ABHD17A SCP2 ARL6 MAEA ATP11A DNAH6 PSMD14 HBEGF RCN2 DESI1 PCYT1B LIPE CHD6 ITGA6 RDH11 CDC20 PRR36 PACS2 BTAF1 SMUG1 TMF1 IPO5 VPS39 PDZD2 NARS1 MNT CKAP5 ASB2 PIK3R1 ARAP1 GIGYF1 TOGARAM1 PRKCI CD47 DNAH5 EPHA2 ZNF629 KAZN MCM6 JPH3 CCNK DNAH17 KDM5B TAB2 CABIN1 VWA1 DR1 POLR1A DMAC2 METTL25B BSN MDC1 MRPL58 PDGFRB ADAMTSL1 SDHAF2 MAST4 PRRC1 RBM3 ATP2B4 ANK1 WDR76 DROSHA MET UTP4 RASGRP3 BANP SUPT16H PDE9A TYK2 LPAR1 ITGB2 ELMOD2 CLIC5 ATP11B NPC2 SNX3 NRCAM SHCBP1 CHN1 TSC22D4 CEP120 FUBP1 PMPCB TSC1 RPS16 EXOC6 PRKAR2B INF2 GGA1 NHLRC3 CST3 MYBPC3 VPS4B UVRAG VAMP4 ARID3B TMTC3 ADGRG1 PDRG1 DENND6A DLD NAA30 DNAJB12 IGSF3 ZIC4 ESPN PLK1 TOR3A AKAP12 JHY PGR PTGR3 TNK2 RILPL1 NOLC1 RXRA PTCD3 TOR1AIP2 RB1 SAP130 MGA PPIG COL7A1 PKP2 TNRC6A LUC7L2 AP1B1 APPL1 PSMB5 ALYREF NASP PMEPA1 NAF1 BCOR GSK3A CRAT CDK19 ARMC9 CDH23 STK38L SLC4A7 WFS1 COL4A2 CLCN3 LTBP4 CLPB NOTCH3 GAS2L1 DAPK3 CD99L2 FANCM METAP2 POLD1 STK40 KPNA5 ABCA3 LRP10 ATP7B ZNF787 SFPQ CASC3 PTPRZ1 DDX54 EIF2A PIGA GPAT4 RTCA RYK ZNF827 WDR17 MARK3 TPST1 CD151 ELF3 MICAL2 P3H1 EPS8L2 USP42 LASP1 BPHL ANO8 SRRM2 HIVEP3 ANKRD11 YTHDF3 FKBP9 H3-3B PLEKHG1 GNPTAB KDM2A HMGXB3 SSRP1 ZNF469 MAP3K4 TMEM39A SPRED2 NUP85 KIAA1671 JCAD BLVRA CTNNBIP1 TAB3 GALNT10 PTPRF SPATS2 MATCAP2 PRPS2 SLC25A6 DZIP1L PLK3 TRIM52 PRPSAP1 IQCB1 CPNE3 GATD1 AKAP1 ADD3 TRIM4 CAP1 PABPC1 NPNT HSD17B11 SGO1 PDE3B TAPT1 TIGD5 AKAP13 FRA10AC1 SMG7 ARHGEF28 SART1 GOLGA4 QRFPR TIPARP MEGF9 CFAP97 NACC1 ATMIN CTH AFDN TNFAIP1 TRO ANP32B GOLIM4 IDE APC RICTOR CEP170 FAM13A HPS4 EIF2S2 ARHGAP5 CSNK1D SLC35G1 MIDEAS CRELD2 ITFG1 CTNNA1 DAAM1 ATXN2L ITGA9 PBRM1 EXOSC10 MMP14 DIDO1 TMEM182 EEF1D POLR2E SLAIN1 TEX2 PTCH1 ABCF3 KDSR ADISSP GOLGB1 SLIT3 ANKRD17 BEST1 SLC12A6 RAD21 RPS19BP1 BAHD1 RNF138 PKDREJ CLTCL1 MMP15 SSB BLTP2 ATP6V1B2 C2orf68 ZNF507 CYP51A1 TMUB1 DDX10 PRDM15 SLC71A2 SLC4A2 LTN1 CLDN2 GASK1B HNRNPL XRCC5 CCNJL GTF3C5 NCAPG2 BLMH KIF21B GOLGA1 PTPN14 DNAH9 CXXC4 FTL NIF3L1 EPCAM SGPP1 HELZ EEIG1 MCM3 YAP1 TMEM184B RPS6KA2 YY1 ULK4 PSMB4 ADARB1 SMARCAL1 DOCK5 UNC5D ERBIN SMURF1 VPS13B ZSCAN29 NHSL3 OTUB2 YTHDC2 UIMC1 AOX1 DOCK10 BLTP1 KATNIP P4HB CPNE8 GRIN2D RALGAPB TENM1 PIK3CA UTRN NSF DHX57 MYLK ARSF SLC25A13 ARHGEF7 E2F8 TMED3 DCPS HECTD3 NEDD4L RPS6KC1 CHST15 BRPF3 WDR36 EDRF1 SLC38A10 ARHGEF17 HAPSTR1 RC3H1 NUF2 TYRO3 FLOT1 USP54 WASHC4 ANKRD44 MAPK8 CARMIL1 ANAPC1 AHNAK HIF1A UBAP1 PALB2 IP6K3 ASAP3 CBLN1 ASPM HOMER1 CNOT12 VPS26A AFAP1L1 RSF1 FLAD1 SRI COBL CTDP1 RNF213 RIN3 VIRMA LRCH3 DCK HNRNPM ITPR1 RUSC2 NF1 PPP1R26 ABCA4 CLIP4 AGFG2 PER3 SF3B3 DUSP3 CLK4 TBC1D4 UCK2 SESN2 RAB27A FBXL5 USP38 NUFIP2 CALM3 CPT2 STK16 G6PD ACSF2 ARFRP1 ATP6V0D1 LAMP1 TULP3 METTL1 TOMM70 HEG1 PIGN TLE3 ARK2N PYGB RABEP1 CAMSAP1 ITSN2 DDX39A MBNL2 LTA4H MBD3 UBL3 TTC39C AFTPH AHDC1 TMX3 PRTG AP3B1 CPAP CCNF EXOC8 AHCYL2 OBSCN TLE2 USP24 GAK PCLO SUPT5H SACK1B LCOR IL4R IRF1 ANO5 KMT2D EPB41L4A MFAP3L EIF4E CEP72 HIBADH PAPOLA NELFB SEMA6A TENM3 EMD MMP24 LSM4 SCAF4 MIMS1 SDC1 GRHPR BRCA2 GDE1 NMT1 TG ATP5F1C MT-ND2 DPYSL2 CACNA1B FMNL1 KIAA0232 BAZ1B FBXO22 ZBTB4 BLOC1S2 IGFBP2 ZC3H4 REXO1 WDR97 MED6 NFYC LIG4 TMEM38B EYA3 PRR12 PATZ1 SPRYD7 VPS13D ASMTL MYH11 VAC14 PAK2 FKBP15 CLINT1 DONSON NPAT SEC24D B4GALT5 NSD2 POLR3E CSRP1 DAGLA FASN GEMIN4 SIKE1 MARCHF5 POLDIP2 UBR3 RIF1 PTPRB SEMA3C ATP11C GPN3 DLG2 SLC37A3 WDR62 ATP8B3 CNPY3 JAG1 ANLN STXBP5 PTK2 UTP20 IP6K1 MCAT SLC17A5 PRR14L NR4A2 CELSR2 MBD5 ASTN2 CPSF3 PHLDB2 KIF3B RUNX1 PHF20L1 RABGGTB SYNRG BAP1 CYP27B1 XPO7 ARHGAP44 ATG2B SNRPB2 OCIAD1 ATP10D YBX3 FAM222B SLK PCNX3 KAT8 ECE1 SERPINB1 XIRP2 FASTKD1 RETREG3 SH3GLB1 TBL2 RIN2 ALMS1 CASKIN2 LRIF1 ATP8B4 FGF5 SCLT1 BMP1 NWD1 CACNA1A PIP4K2B SGSM2 GPC4 KCNT1 CCKBR KIF1A GLS NAV2 INSR GDF7 PAN3 PTPRK COX10 ADAMTS20 EPHB2 NUDCD3 PAK4 SNAPC2 ARL14EP POLQ RPS8 EIF2S1 NLGN2 H1-4 AUH PELI2 TRERF1 ACTR1A VARS2 QRICH1 SH3BP5L NCBP1 MAGED1 PIP4K2C NECTIN1 ANKRD18B PER1 FLVCR1 EEA1 CPSF2 CAPN7 UBR4 TUBB4B ADCY10 ENGASE MT-CO1 EEF1A2 FGD6 EMC3 SLC12A9 VAT1L DDX51 ZNF592 ATXN7L1 JMJD4 ADAMTS8 HERC4 PERP NLE1 ADNP2 ABCC4 HJURP FREM3 GANAB NOC3L RALA SLC3A1 SERPINF2 POU3F1 THUMPD1 FBXO30 TBC1D10B SALL1 PDIA4 CLOCK SMS RAB11FIP2 C1QBP SWI5 OXTR RNF144B RHBDD1 CIAO1 RFC4 NFAT5 RPN2 DYNC2H1 KCTD3 SF3B1 PSMD2 GNPDA1 NLGN1 KPNB1 COG1 KHSRP IPO4 MCRS1 RELB KDM3B MYC DENND4B MED16 SLC35E2B BECN1 CLIP1 DNAJB1 ABCG1 DNAAF2 CCP110 RGS7 BCL9 TUT4 STK32B AKIRIN1 MYCBP2 LAMC1 NSMF ANTXR2 SBF2 SAMM50 PRKAG2 FOCAD POLK HK1 NPHS1 NUB1 RBM25 CDHR2 SNX10 CEP170B FAM168A TRABD ZRANB1 FBN3 CCDC198 SLC6A18 CEP152 KIF11 GOT2 DRAM1 WDR1 RBM33 SMG9 NOP53 CHURC1 RELN TAF15 GAB1 ZNF845 HGSNAT COL6A6 SLC33A1 MYOM1 BRIP1 CTBP1 KIFC3 ASCC3 RTL1 SALL3 NCOA1 B4GALT7 TSN HCFC1 ACE PRP4K OSBPL11 CFAP43 PARP12 RFC1 MRPS15 NANS FBXL3 CCDC117 SMG8 PIKFYVE ADGRB2 LYSMD3 HMGCR APP TMC5 GPRC5C SAP30L ARID4A STX3 SLC25A5 TFE3 RRP1B CTC1 MTPN ADGRB1 PSMD12 RRM1 SNX9 KMT2E ARHGAP39 TRAF4 LRRC47 PPP2CA ITPR2 KMT2B THRAP3 HERC2 ATRX DHCR7 MLLT6 MIB2 PRPF8 RASSF8 CRLS1 FNIP2 ING5 KLHL7 CHD1 CTDSP1 PHAX IPO8 RPGRIP1L KLHL3 HELQ AK7 CANX CTR9 RB1CC1 ABCA8 SLFN11 TECR PLEC FBXL19 EDC4 TNPO2 RAE1 TSPAN9 PHACTR2 BICRA ARHGAP17 CHGA NLRP8 UBFD1 BACE1 UNC13B GPBP1L1 CDIP1 AKAP8L UBE2J2 FSIP2 EBNA1BP2 SLC3A2 HIP1R MTMR3 SSBP1 USP5 ZNF184 LSR MMADHC PKP4 ITGA3 TMEM8B TOR1AIP1 MEN1 CDC123 ABRAXAS2 SETDB1 SACS BCL10 EIF4A1 NPTX1 HUWE1 ARHGEF10 ATP8B2 NUDT21 LONP1 MAPK1 NAE1 CACNB1 WIPI1 DDHD2 TGDS CYB5R4 GSTP1 SERPINH1 PANK3 DENND5B OAS3 CNIH1 NEFL TMEM131 ECSIT LAMB4 SPART AP4E1 STMN1 URB1 RAI14 KANK1 GRK6 HSPD1 STAMBPL1 TNRC18 ME2 POMGNT1 CYB5B CTSL FOXP4 TANC1 TBC1D17 VWA8 ATP2A2 PCCB HTRA1 TMEM150B GRIN1 ZNF644 NPEPPS CEMIP2 YWHAE CNOT1 PRKG1 HNRNPU PSME4 SAMHD1 CFAP251 ATP7A DNAJC18 GPT2 LONP2 DDHD1 CAMSAP2 PTGS2 CYLD MEF2D GPBP1 MAP2 GLO1 BPTF KIAA0586 FXR1 SLC16A9 MON1B ESPL1 CWC22 ACSL3 MEGF8 SH3D19 GNA11 CDC23 CAST SLC20A1 ADCY9 PPIF SORL1 NCAPH2 ARHGDIA PHF20 LRP1 RMDN3 HMGN1 STK32A BAZ2B SPHKAP SEL1L RPL22L1 MYO1B DNAH8 ZNF703 HLF FAM120A UQCRC1 SLC13A1 RBBP6 CRAMP1 ACSL5 USP36 AREG RACK1 UBAP2 USP51 GIGYF2 TNFRSF19 ETFDH ROS1 LAMA5 APCDD1 PCBD1 SCAF11 COLGALT1 TOP2B TACC3 NOP14 CEP192 CNOT3 ZFYVE26 KIF5C SPOCK2 SCAP MICU1 THSD1 MGMT SIN3B MAL2 SDC4 PSMD11 EP400 RNF19B PLCL1 UMOD CTTNBP2 FRYL ABHD5 CSMD3 MSL2 DNHD1 IPO13 PEAK1 SH3RF3 PEAR1 CYP3A5 OTOG SCIN DIMT1 CYFIP1 FAM50A GDI1 LHFPL2 FRMD4B IRF2 SLC2A4RG UAP1 SLC23A2 PON2 HASPIN POGZ BCL9L MYO18A RSBN1 BCLAF1 HTT DHX30 SPATS2L FYCO1 NR1D1 SHANK1 POLR3B RGS3 ATRIP EIF2AK2 RTF1 COL6A5 RELL1 PTOV1 FAM171B MSN LRRC1 ARHGAP11A USP37 UBE4B CASKIN1 MEAK7 LAMA3 TEX15 TAP1 IGF2R EAF1 UBASH3B ARVCF FAT2 ERICH3 AKT3 SIPA1L1 PAXBP1 PDLIM4 NUTF2 PIM1 CNOT11 DICER1 SLC12A5 CISD2 TBC1D15 LIF LRBA ABHD17B NRIP1 DSC2 ETAA1 TUFT1 TBC1D25 FLNB KLHL8 GFRA2 TRIM26 HMGCS1 FANCI ST18 ADCY3 SETX ZZEF1 TBC1D1 CUL2 HDAC5 INSIG2 SCN9A CUBN IER3 TMBIM1 TP53BP2 CNNM2 AHSA1 NBN MANBA TTLL5 PIEZO1 MON2 ZC3H7B SPIRE1 SPTLC3 TRHDE TOMM7 APOBEC3F GRPEL1 GPAT3 MYBPC2 SUPV3L1 LRP2 CAB39 L1CAM SHOC2 ELOVL2 PRR11 GMPR2 CROCC FMNL3 MGRN1 TANGO6 UBE2Q1 DLGAP4 TCOF1 PSMF1 RNF8 C1QTNF6 HPGD ERMP1 UBN2 BRD1 SETD2 AP5M1 PPP1R14C ZFHX3 ACACB ATAD5 REST FKBP8 SYT12 ZNF496 CHD4 YTHDF1 TOX MN1 NIPBL NAT10 OTOGL PARVA DCHS1 DNAJC10 ATG16L1 NCKAP5L PSIP1 DIAPH3 ARHGEF6 SUPT6H NUCLEOLIN MT-ND4 CDK5RAP3 AKR1B1 ZFP92 LLGL1 ZNF768 CEP350 DHX40 ZWILCH DDR1 ARID1B DNAJC19 NUMA1 NCAPG DDX41 ZNF536 FAT3 IFT52 ALDH5A1 PCMTD1 SLC12A4 MEX3B LRP12 TMEM50B PUM3 U2SURP METRNL MSH3 TLCD1 SMG1 CRYZ TAF2 SAFB CBX6 TAGLN2 PI4KB RAB2A LRFN1 PLPBP PRPF40A CDC5L RNF215 GTF2A1 SPTBN1 FASTKD2 HPRT1 VLDLR PPP1R37 DDB1 OBSL1 RPA1 XPR1 CDC6 PKHD1L1 DOP1B PKD1 SPATA31H1 AATF LITAF UROS STK10 MVB12B CALU UHRF1 TUBA1C ZBTB10 CEP290 AKAP9 NUP210L EMC1 GLE1 CLK3 FBXW8 UNC119B PDZK1 DPF2 MLLT1 G2E3 PPFIBP2 RAB6B DAXX DCDC1 SETD5 U2AF2 SKI PLCE1 ALG8 EXOSC2 CELF1 TSGA10 WDR11 IQGAP1 FLT4 RIOK3 CCND1 SERTAD4 BRSK2 BUD31 PLXNA3 GMCL1 CYP26B1 NFS1 ATP1A1 SLC4A1AP CLN6 CDV3 CCDC66 RAB12 ITPR3 SDK1 HAVCR1 RSL1D1 CNOT2 DVL1 PIK3C2A EIF4E2 RGL2 SPEN DLG5 LYSMD4

Column: 41467_2021_25357_MOESM16_ESM.xlsx-fig6h_2om_frequency_increase_o-Unnamed_0
Genes (1335): ARHGEF10 NNMT TSPAN9 OSBPL11 ARIH2 RACK1 STOML1 CFAP46 DPH3 BRIP1 MMP24 PKN1 ZFYVE26 GIGYF1 KIAA0586 U2SURP CAMTA1 EDC4 MED13 RGS12 GADD45A EYA3 COX5A MLLT10 THSD1 RIMOC1 SAMD4A STARD13 GABRG2 FBXL3 WNT5A LPAR1 ARHGAP17 PLEKHD1 ADAMTS12 CHERP PLK3 OS9 SNRPD1 UBAP1 JADE2 BLTP1 ARL14EP PDE7B NUMA1 CENPV ANAPC1 DHODH NDRG4 GMPS RITA1 SACK1B USP14 FUBP1 CD47 RBM33 ENO2 TEDC1 CAST SCP2 MDM2 TASOR2 ZUP1 PPP1R21 SLC44A2 CAPZA2 CARMIL1 ARSF TBL2 FKBP5 HSBP1L1 AEBP2 SAMHD1 RSBN1 BUD31 SMG5 GTF3C5 OTOGL AKAP1 MT-ND5 CLPB ERN2 USO1 IPO5 KANK2 CAPN7 FH POLR3A RFC3 KLHL7 GON4L EHMT1 SPTAN1 KPNB1 INTS8 CLDN4 NOTCH2 TBC1D2 UNC5D SUPT6H SASH1 EMC1 TRPM2 EFCAB6 PANX1 CYP3A5 DUSP8 TRIP12 POT1 ADGRB2 HLF EIF4A1 RPS19BP1 GTF2A1 MYO10 CAT STMN1 CBX6 DNAH2 TRIM24 WWTR1 DVL1 VPS26A PRP4K RP2 ACBD5 COL7A1 NARF MKI67 NEK9 EMC7 ZFHX2 PDLIM4 NCAPD3 MAP4K4 TTI1 OBI1 RANGAP1 ADCY9 ABCA2 MLLT1 ABCA13 USP36 PIGO HTRA2 PER2 PPP6C HNRNPM CHD6 PQBP1 FLNB CIAPIN1 HERPUD1 SEC24D HMGXB3 ICE1 ACBD6 SETX ARNT HHIP G2E3 CHURC1 RBBP8 MTMR1 FAM234B ITGA3 MAPK1 TUFM VEGFC UNK NUP85 CLDN2 CAPRIN2 NRIP1 GPATCH8 CELSR1 CTR9 UTRN HELQ SLC25A5 AP1G1 RAE1 AFAP1L1 ANKRD13B DROSHA SATB1 ARHGEF26 ANTXR2 CDKN1B TMEM184C DLGAP3 UBAP2 NCOA7 ZBTB10 KDM4B TAF2 ANXA5 ASPHD2 ABHD8 CDC27 MON1B TNFRSF19 CHST15 NUDCD2 DHX57 LYSMD4 MAN2B2 OTUD4 AJUBA RSRC1 DSP NIPBL ATG2A TMEM39A TM9SF4 SPG7 PGBD1 CXXC4 SSH2 TNKS2 OGA SLC15A3 DRAM1 SCN9A PATZ1 CCT5 GRIN2D SNX17 CFDP1 BMPR2 ITPKB GOT2 ADGRB1 EGF RSL1D1 TSC22D4 E2F7 XPO7 MMS22L KHDRBS1 EHHADH SPTLC2 PRMT3 APC2 IPO7 DENND5B MITF CLIP2 ITCH CHD7 FOSL2 EPB41L3 CEP152 C5orf15 AATF TYRO3 DALRD3 CLIP1 GSN TULP3 STXBP3 BCL2L2 PAPOLA SIN3A UBR1 FXR1 RALB LUZP1 POU3F1 CYB5R4 TOP2B SMC1A PARD3 YLPM1 SYT3 SLC30A9 SAP30BP MYOF ABCC5 SMG7 CSMD2 REEP4 NUP58 AK7 ILRUN ETV3 GART MTRR RBSN ASAP1 NFKB1 CDC23 PTGR3 EXOSC10 CLPTM1L RNF138 ATP7A COL6A3 PLXNA2 RIOK3 DYNC1I2 SEC62 KBTBD2 ATG2B CTC1 ALDH5A1 PTPRZ1 PAFAH1B1 OSBP LRRC28 SSB RUSF1 ACE CRYZ DHX37 ADGRB3 OAZ1 SDF2L1 MINDY3 ELOVL5 DOP1B SDF4 FBXO9 MALT1 USP7 PMS2 PIM3 VWA1 GANAB DNAH17 DOCK10 MOB3A PLA2G4A ABCC6 GALNT1 AFG3L2 INSR EPHA10 NEDD4L HOMER3 SAFB CLEC16A TTLL12 NR4A1 SUPV3L1 FAR1 MYBPC3 LIPE PLXNA3 UBE2R2 GARRE1 MT-CO1 CCND1 KIF4B TFCP2 GPC4 HERC4 DNAJC18 IRF7 APLP1 GALNT2 POLD1 AGPAT5 AAR2 ZBED4 RPN2 GNL2 DYNC1H1 PRR14L COG3 PTCD2 MED6 RNF167 LRRC41 ZNF207 PPL EIF5A2 BLMH DNAH7 BMPR1A RASD2 ERBIN PRPSAP1 MANEA THBS1 PTPN13 CEP135 AREG R3HDM1 CNOT6 BECN1 MYO1D XRCC1 NCOA1 EIF3A PRKAR2B PKDREJ SNX9 PAX9 CIAO1 LMO7 MT-ND6 CD44 FLOT2 UGGT1 ING5 SPARC ZNF292 RYR1 CACNA1G DNAH11 SERPINF2 NUTF2 MYH7B RASA2 ABCA7 GPI MST1 RNF103 FASTKD2 MSH3 EEF1A2 MT-ND2 WBP11 SLC4A2 TEAD3 TMEM165 CAD USP40 MED12L PCDH1 HTT PPIG ASPM SLC17A5 USP25 RECQL KIF3B NUB1 MYO7A SMARCA1 PARP4 SLC16A9 NUCLEOLIN TIPRL PLOD2 HPGD SHANK1 ZCCHC8 AKT3 FAM222B FASTKD1 OTOG AKAP13 COPB2 SIX1 MATCAP2 INTS1 CTTNBP2 SH3TC1 NLGN2 RGL2 KDM7A PDIA4 SMG6 DDOST PTPRF MBD5 ATP6V1B2 H3-3B GPT2 CLIC5 CDHR2 ARSD FLAD1 CDK5RAP3 ARHGEF17 UACA ARHGAP12 DNAH5 STAT6 JARID2 MTPAP VPS41 CAMSAP2 TBPL1 XPR1 DCHS1 ZNF576 RFX5 PRDM15 WDR17 CPLANE1 MAEA PRRC2B CHPF HECW1 EAF1 SEMA3C TM9SF3 CTTNBP2NL ARAP3 NPHP1 ECE1 PPP1R26 NBEAL2 CEP350 CACNA1I CERK IPO4 TECR PPDPF WDR44 CILK1 C9orf78 LAMC2 NSDHL SEZ6L LRP5 MRPL44 TMC5 CHMP5 UIMC1 MAP2K1 TADA3 MYOM1 TLE3 WIPI2 SNX4 ZFHX3 RASSF8 SSRP1 FSBP FN3KRP PCLO AASDHPPT PRDX5 DDX31 PALM2AKAP2 DDHD2 TMEM123 RNF13 ESRRG HMBS SGSM2 HMMR SKIL IER3 ITGA6 RASAL2 TRANK1 REST PIK3CB RELL1 HIP1R PTPN3 TSN ARVCF DYNC2H1 FLT4 ASCC2 FTL TYK2 DMXL2 NDUFA12 NUP155 MACF1 COX4I1 PANK3 ZNF335 RBM47 GAK POLR1B FNDC4 ERCC6L2 PDIA3 AARS2 EPB41L5 KIF21B ARRDC1 FMNL3 GLUL RAB6A TEX15 STARD7 BICDL1 ANO8 SHMT1 TBC1D25 ARHGAP29 PSMD12 EPCAM KIAA1549L RNF213 TMEM51 TNRC6A CLIP4 LPCAT2 PI4KA ARPC1B UQCRQ HPS3 UTP20 CPT2 NETO1 TMX3 KIF20A SORL1 BAP1 MARK2 POLDIP2 TAF1D SEC24B UBE4A NAPRT PANK4 PLK1 YTHDC2 SLC20A1 RGMB CASC3 FBXO10 ARID4B PHF12 OCIAD1 COLGALT1 DNAJC10 TCF20 SYNE2 EXD2 PPP4R3B DAZAP1 ETAA1 TGM2 COL5A1 IFNGR1 SYNPO FOXJ3 USP51 SYAP1 SUCLG2 RHPN2 MSL1 INF2 CXXC1 PLPPR4 UCK2 YWHAG UCKL1 TSHZ1 CALM3 MKNK2 CDCP1 HAVCR1 ARHGAP31 CAPN15 ZWILCH KCTD3 LUC7L2 PER1 ELF3 TNFAIP1 WDR41 SPOCK2 TRRAP GASK1B XRCC5 MAP3K7 CCDC117 ARHGAP20 ZFHX4 DHX40 CERS6 ABCG1 PAF1 MYPN MPDZ GLT8D2 LGI2 FCHSD1 HIP1 FCSK SNRNP200 GPAT4 SORBS1 CELSR3 LAMC1 PDZD4 SCN8A RIPOR1 ADIPOR2 TLN2 DNAJC13 TRAP1 TRIO ARID1B FSTL1 CTNNBL1 SLC12A6 CUL7 DIMT1 GAREM2 MRPS11 MAP2K2 CAMLG DHX30 HSPA13 PPM1H CDC123 PALB2 POLR3B MRPS27 UFL1 LARP1 FOXD2 SGO1 INSIG2 PLPBP BUB3 ZNF250 CLDN1 URB1 SLIRP MRPS35 SKP2 PER3 NEMP1 RAB35 TMEM128 PAXBP1 PIEZO1 ZFP36 VAV3 CHGA ESRRA MICAL3 SCAP WWC3 TGFB1 ARHGAP44 DAGLA RGS7 PARP12 SMARCA5 VCAN EIF3F USP9X QSER1 PPP2R3C B4GALT7 RRP1B DYM PIP4K2B LOXHD1 LMNA FGD6 LAMB2 SNX3 YY1 CD99L2 PTPN12 UBXN6 KLHL42 PSMB4 SLC13A1 RERE GULP1 NACC1 TOMM70 ALPK2 PKHD1L1 CEP44 ACTR1B CEP89 COPRS KLHL21 UVRAG ZRANB1 SFPQ SNRK COL12A1 UBR5 FRMPD3 PHACTR2 MT-ND4 LAMA5 MAN1B1 UBE2S DENND3 ZMYM2 FRA10AC1 CAP1 LARP1B APCDD1 RXRB DAPK3 HSD17B4 IPO11 IARS1 NPEPPS SH3BP5L ZNF638 MICU1 ZNF496 CABIN1 ADAMTS8 NPNT ZNF408 PRRC1 WDR43 JPH3 EPHA8 NAT10 EPS8L2 CCDC47 BEND7 ARHGAP39 TNKS KIF5B UBE2D4 FITM2 CCDC177 IQSEC1 LTN1 ZNF516 CTDSP1 AHI1 PBRM1 BLVRA GSK3A VRK3 SERPINB1 ITGA9 SNIP1 FILIP1 C2orf68 ZSCAN29 CAMK2B TMEM248 PRKAG2 MAP3K5 PLEKHG1 RPS3 ZNF598 THRAP3 ANP32B ZBTB40 NR4A2 FAT1 CANX MARCHF5 SHC1 GINS4 NUDT9 PSMG1 TENM4 BSN PIK3R1 AKAP9 APOE ATP13A2 CRLS1 EIF4E2 CPXM2 VPS39 ZMIZ2 TMEM98 FN1 SNX10 BCOR PEAR1 GP2 CLINT1 DLEC1 KCNT1 CEP170B SMG8 AQR IL6ST TOGARAM1 TBL1X CCDC22 PELI2 MGST3 FBF1 LYPD1 SALL1 MYO15A SDK1 HPS4 DUS1L GREB1L LPIN1 ATP10B PGRMC2 TNFRSF10A ZSWIM8 STARD9 KAT8 WDR26 MYO1A PLXND1 CCNL1 DAXX MYO18B USP38 PPP1R18 ERICH3 MARF1 AHCYL2 EMC3 TP53BP2 CYLD ITSN2 ELOA TDG PSMB5 TBC1D15 UQCRFS1 RBFOX1 UQCC1 UHRF1 ESPN VARS2 CLSTN3 ABCA4 HSPH1 ZNF507 CDC5L TNFRSF11A TBX3 MT-CO2 POLE THAP1 STRBP FAF2 HIF1A SLC25A6 TUBGCP2 BIRC6 EML4 ATL2 PSMG3 LMAN2L NKRF FRY RTCA DDR1 MAPKAPK5 GEMIN4 UQCRC1 ADCY3 SLF1 FNIP2 FGF5 DNM2 CHAF1A CLSTN1 CCN2 SMC3 PUS10 LONP2 FBXO30 MAL2 CCNJ ATP9B SF3B3 CIP2A ANKRD17 NKAIN1 ARAP2 CMIP AKT2 COIL CST3 EFR3B ABCC9 HASPIN MAP3K4 MT-ND1 SGPL1 FBN3 NUFIP2 EFL1 ATP13A3 ETFDH LSR GOLGB1 CDK13 EDARADD ALAS1 ENGASE FAT3 KBTBD3 SLC12A9 MAPK6 GIN1 PTCH1 DOCK9 MYO9A VDAC2 CEP192 SYNE1 PDGFRB DNAJC21 TMEM38B TIAM2 PAH AKR1B1 MAP4K5 RPS8 MLLT6 BLM RYR2 CREG1 USF3 GCLC TSC2 TRERF1 IGSF3 HINT1 ZNF318 SDHAF2 EIF1AX FYCO1 PROSER1 CIT ARHGEF3 SMCHD1 CNOT9 FBXL19 RAP1GDS1 PCMTD1 MAP2 PRKD3 KIF20B RIN3 BANP COG1 GSE1 SCARF2 PPARGC1A PARP8 GALNT10 SCRIB MTBP PPP1R13B CCNY IWS1 KMT5A ATAD2 MAPK4 GPATCH4 CKAP5 SUCO CPSF2 WASHC4 PNPT1 CCDC66 RCN2 MEGF8 ACSF2 FAM32A MSL2 LETM1 SPEF2 STXBP5 RBM25 GLE1 CEP120 ZRANB3 THAP4 FRMD6 RPS6KC1 AP4E1 TRIP4 COMMD10 PCBD1 RAD23B ACSL5 COPS4 SYNCRIP LMTK2 DONSON DDX1 ARFGEF2 RIGI FOS STC2 ATAD5 USP42 STX12 MAP3K14 C1QTNF6 THADA GOLGA4 NFS1 FBXL5 CCDC186 ARID3B ULK4 RUBCN MGA ATP8B4 PTDSS1 TMEM150B HIPK3 VPS35 CEP57 NAA15 METRNL TLK2 NUDC PHAX CDKAL1 RBAK MCAM EFR3A BACE1 DNAJB1 RUSC1 PELP1 DESI1 SPINT2 EIF2AK2 MTMR12 SLC25A38 ANKRD52 PLOD3 PGAP6 DLGAP4 USP34 PIK3R4 FANCM WDR20 TAF15 PES1 OAT AARS1 ITGAV MAP1B ENOPH1 MED13L LENG8 CHRNA7 CISD3 HPRT1 SYT7 DAP FRMD4B TNS3 SPG21 GPBP1 STK38 CTSL CAPN2 TMF1 CYB5B FAM13A UBASH3B INPP5D UBR4 SH3RF1 RAB1B ARHGAP5 KMT2E SLC3A2 HAPSTR1 ZIC4 ALCAM MTMR10 TOX THEM4 EIF3E PHLDB2 VPS4B COL6A6 SMC2 MRPS30 RNF144A ARL6 SDC4 PRPF40A GOT1 SMARCAL1 EFTUD2 ATAD2B RHOT1 TEX261 EPG5 CBX4 SLK CCDC198 KBTBD8 FREM3 LHFPL2 AAGAB MORC4 ATP5PF SPATA31D1 JAG1 LRRC8C STK16 PJA2 BMP2 USP19 ZC3HAV1 EPS8L1 SLC33A1 TRAPPC8 ATP7B BPHL COBL WDR62 RPTOR SETDB1 ARHGEF12 ATP11A INO80E MTHFD1 SPTBN4 ZC3H13 ANO3 C18orf32 POLR1E CDC42EP1 SREBF1 TUBA1C JPH1 SMARCC2 SF3B6 DHX32 KLHL3 HADHB SETD5 FAT2 SRP68 ANO5 AKIRIN1 ANKRD11 SPRYD7 UBR3 ABLIM3 SLAIN1 CNOT2 CHPT1 CEP164 RPS21 ATRX WDR46 MYBBP1A ZC3H7B SYNGAP1 WDR47 MAGED1 PMPCB COLEC12 MASTL NHSL1 P4HA2 DNAH8 RAF1 MAST2 DDHD1 PABPC1 CCKBR VPS13B RSF1 NOVA1 DARS1 CNST MTMR6 SH3RF3 FBXO38 BAZ1B PTGFRN DBNL CTDSPL SMTN DDX39A PYGO2 CYP26B1 ENO1 SPTBN5 ATMIN DENND6A CEP250 TMED3 CNOT1 MFSD1 RFXAP GRB7 HBEGF BTAF1 ABCD4 MAP1A MAN2A2 KNTC1 OXSR1 ESYT1 L1CAM MYEF2 SEMA3B TWF1 SRSF11 NCKAP1 ABT1 SIKE1 MAP4K3 ZFAT SMC6 PLCE1 OSTF1 SLC30A1 PDCD7 INTS11 SPPL2A MBNL2 DDX17 ELF2 FAM107B VAMP4 SDE2 TUFT1 PAN2 PACS2 TSPAN12 GMCL1 PDIA6 SEC11A DLD THUMPD1 CEP290 JMJD4 L3MBTL2
